Paper: PMC4472038 (part 2 of 5)
Source: Rummagene, which extracts columns of genes from supplementary tables. Genes are given as human symbols even where the study used another organism, and not in the table's order.

Column: mmc5.xlsx-Table_S4-Unnamed_4
Genes (39): ARPP19, SV2A, TMBIM6, NAP1L3, MAPK8IP2, SPARC, QKI, TSPYL4, CALM2, NUCLEOLIN, HIPK2, ARHGAP35, H2AZ2, DHCR24, CHGB, HMGCS1, EPB41L1, HMGCR, SRRM2, CELSR2, TTYH1, CBX5, PPP2CA, PRKAR1A, NPTN, CLTC, DNER, ATP6V0E2, KIF5B, HSP90B1, CLIP2, GSK3B, CELF4, PEG3, FADS2, PTPRS, TPT1, SREBF2, CHD2

Column: mmc5.xlsx-Table_S4-Unnamed_5
Genes (40): ZEB2, FMNL2, L1CAM, ATP2A2, PRKAR1B, RBFOX1, NCDN, ARF3, DSTN, LMO3, MEF2C, CADM3, CLASP2, NRXN1, AZIN1, SEPTIN3, TNPO2, NDRG1, CACNA2D1, SPTAN1, LIMCH1, NDFIP1, ALDOA, TRIM2, SERINC1, AP2M1, HNRNPR, RAB1A, NCS1, CSRNP3, ZBTB18, CAPRIN1, ANK2, SNAP25, HMGB1, NELL2, RUFY3, SEPTIN11, KIF3C, HDGFL3

Column: mmc5.xlsx-Table_S4-Unnamed_6
Genes (162): SYT1, CIRBP, ZMIZ1, STMN4, RHOA, XRCC5, TTC3, MAP1B, KIDINS220, MAPRE2, PAFAH1B1, TLE5, CAPZB, APLP1, MAP4, MTPN, CALM3, USP11, SPIN1, CALM1, PTGES3, MLLT11, CDK5R1, KIF5C, HNRNPU, TOP2B, MTURN, PPP1CB, ENO2, PBX1, NBEA, PTP4A1, GNG2, EIF4A2, NAP1L1, RTN3, CANX, SCD, STX7, MAP4K4, PSAP, ADD1, GPM6A, CSDE1, DDX17, PDZD4, CLSTN1, YWHAH, CKB, HSBP1, C6orf62, HP1BP3, PEG10, RAB6B, HNRNPDL, YWHAG, GAPDH, BEX1, STXBP1, CELF2, EID1, NUCKS1, APP, UCHL1, REEP1, MTCH1, ARF1, SCARB2, EEF2, SCD5, SKP1, SCRN1, SELENOW, FKBP8, MDH1, ATP9A, TUBA1B, VAMP2, KIF1A, STARD7, SRP9, FTL, SNAP91, RAC1, SET, PEBP1, SARAF, TCF4, RAB14, WASF1, FHL1, EIF1, HSP90AA1, MAPT, NACA, DDX5, EEF1A2, MRFAP1, CPE, CCDC88A, SNN, SYT4, HNRNPA2B1, INA, TMSB10, GNAO1, ATP5F1A, STMN1, NRXN2, MARCKSL1, ATCAY, STMN2, BEX3, MAGED1, ATRX, GNAS, RPL15, ACTG1, NSG2, RTN1, EIF4G2, TSPAN3, THRA, RPL37A, TRIO, MYT1L, GAP43, PPP2R1A, GNAI2, JPH4, DPYSL3, SNRNP200, OAZ1, ACTR2, MORF4L1, NCAN, RAB11A, TUBA1A, CLIP3, MACF1, DPYSL2, YWHAE, HSP90AB1, PKIA, H3-3B, CAMK2N1, MAP2, BASP1, USP22, CAPNS1, RAD21, NCAM1, CCNI, RBFOX2, PTP4A2, CHD3, PTN, ANKRD12, TERF2IP, RAB3A, ENC1, YWHAB

Column: mmc5.xlsx-Table_S4-Unnamed_8
Genes (82): CPE, MEGF6, TWIST1, OLFML3, CALU, SPIN1, RUNX1T1, RAB1A, CRABP1, RCN1, SH3BGRL, NASP, TXNDC17, OGN, STMN1, FGFR1, RPS4Y1, ATP5F1E, ANXA5, FZD7, ROMO1, SFRP1, EIF3K, PDGFRA, HMGA2, LY6E, KDELR1, HBZ, EVL, EIF4A3, RHOC, LRRC75A, SSR4, COX4I1, SERP1, MAGED1, ADGRA2, SVIL, TRIO, TSPAN3, ERH, RBP1, IGSF10, EMILIN1, COX8A, FMNL2, COL11A1, GPC3, DYNC1I2, EEF1B2, TUBB2B, CBX3, PDIA6, BRK1, BOC, SEC62, ITM2A, IRX3, MYH10, KPNA2, SLC2A3, C1QBP, FKBP3, LMNB2, RAB5C, SQLE, KHSRP, YIPF5, TPM1, GREP1, PSMA2, U2AF1, PXDN, HBE1, ITM2C, CLIC4, SMC4, YWHAG, CLDN11, LGALS1, CTSC, PEG10

Column: mmc5.xlsx-Table_S4-Unnamed_9
Genes (58): CCT2, HMGN3, H2AX, PHLDA1, LDHB, CKB, RAP1B, S100A8, SKI, ELAVL1, COL21A1, SACK1H, FKBP8, SELENOF, ARHGDIA, ZNF90, LAMTOR4, VPS28, ATP6V0C, SPON2, BCAM, ATP5IF1, GAS6, SEMA3D, TAF10, PA2G4, CRABP2, S100A6, RABAC1, APOE, NDUFA13, MRFAP1L1, CALM3, LSM14A, SPRR1B, SPRR3, SNRPB, FAU, RAB34, TMEM258, DHX9, ELOB, MLEC, MAZ, TSPO, LGALS7B, SPINT2, IGFBP7, UQCRH, DEK, MZT2A, LEF1, BCL11B, ELN, MAFB, NDUFV1, CPNE1, RARRES2

Column: mmc5.xlsx-Table_S4-Unnamed_10
Genes (819): PRDX1, TAGLN2, UBC, IFFO2, JAK1, MSL1, SERBP1, CNOT1, NISCH, KLF3, PITPNA, RARG, TBL1XR1, CCDC6, SACK1G, PSAPL1, PDCD6IP, SMARCA2, HDGF, SBSN, FUS, SKIC3, VPS39, RPS4X, UBR4, S100A16, ANKH, ACSL1, S100A14, TRAK1, LY6G6C, KDM3B, NEO1, PRDX6, TMEM154, C1orf21, CREG1, HSPA9, KRT2, DNM2, OGA, EXPH5, AQP1, IL1RN, SELENOI, NOTCH3, PDE4DIP, YBX3, BCAP31, HSPG2, GRHL1, CPNE3, NEBL, CHD2, SPEN, CALCOCO1, BTAF1, CHP2, EZR, HOPX, IRF6, SGPL1, CLU, BLTP1, PTPN14, GCN1, KRT77, TMED10, DYNC1H1, DBNL, EIF1, CDC42, CALCOCO2, CALM2, DDX3X, SETD7, KLF6, PLA2G4F, ERBB2, RPL19, RPS20, CELSR2, KPNB1, PPIA, GLUD1, KRT14, TRA2B, SEC24C, PICALM, ERGIC3, ACTR3, GDI2, SRSF6, CFL1, DUOX1, SLC44A2, NBR1, CAPN1, VANGL2, PLS3, MAF, PCYT1A, ITGB1, TPM4, ZC3H11A, THBS2, RSL1D1, MPP7, LGALS3, ANTXR1, ABCA12, CA12, PIK3R1, CDHR1, GANAB, YWHAQ, BPTF, LRP4, ANXA4, TMEM131, RBMX, MATR3, CAPZA1, ITM2B, HADHA, SPTBN1, DDR1, TACSTD2, ASS1, ATP1B3, SERPINB7, KPLCE, UBTF, ALDH3A2, CLTB, USP34, PJA2, DAZAP2, PTBP3, IGF2R, FEM1B, CTNNA1, SEMA3F, ABLIM1, SERINC1, ASAH1, CELSR1, TMEM43, SEPTIN10, LYST, IL18, SREK1, RNF10, YWHAZ, ITPR3, PPP2R5C, SH3GLB1, BNIP3L, HNRNPD, TLN1, GOLGA8A, ACTB, RPS23, SEPTIN8, LDB1, DIP2B, GNG12, SON, TIMP3, ASH1L, TPR, SH3GLB2, TP63, PLXNB1, NECTIN4, AFDN, CYB5R3, CD109, CCDC3, RPL8, GRN, RGMB, PDS5A, HNRNPA3, CLDN1, RBM25, HR, SPTAN1, DYNLL1, QKI, VPS13A, CTDSPL, AP1G1, ERBB3, IL6ST, TRIP12, BGN, MYH14, DSG3, ARPC2, LTA4H, RBM39, RNH1, CNOT12, SF1, F2R, ZDHHC5, ALDH3B2, LORICRIN, EPHB6, SF3B1, RPS5, CLCN3, MXRA5, ACADVL, NIBAN2, PARD3, LAMB4, KIF1C, SSRP1, RMND5A, PTGS1, KPRP, AFF4, LRP1, CTNNB1, EIF3B, AFF1, USP5, RTN3, LENG8, LAMP1, RTN4, VPS35, PAPOLA, RANGAP1, MACF1, ATP6V1B2, ELL2, RPS6, CDC50A, COL16A1, UBR5, SH3D19, RCC2, RPS9, BIRC6, TMEM123, KDM5B, BNIPL, C1orf116, EMB, PCYOX1, CLCA2, SMC1A, HTRA1, MPRIP, RPL3, MAP4, PRKDC, PMEL, PROM2, PUM2, STAT6, BSG, TMBIM1, H1-0, IL1R1, PLEKHG5, SASH1, CPSF7, SF3B2, LGALSL, CBX5, SUPT6H, SYNCRIP, GALNT1, KMT2E, EIF5, GJB2, SERINC3, PLAGL1, EIF4G1, FAM168B, GLUL, XPO1, TINCR, PRNP, ATL2, KLF4, BLTP2, KDM5C, FAT1, NDRG2, DOCK9, GAS7, CTTN, PPP1CC, AHNAK2, CCT7, CD81, SP1, GPR107, LAMB2, NSG1, AHNAK, HK1, HMGB1, ARID1B, KLK5, RAF1, ACIN1, HLA-E, KCTD15, ATP6AP2, RPL10, LANCL1, U2SURP, LRP10, CLINT1, MEF2A, MAT2A, VAV3, ANO1, SLC44A1, BICD2, HLA-B, NRDC, EIF3H, A2M, C1S, HAL, MYL12B, MAPK1, LIMA1, KRT80, RAB7A, NBEAL2, EMP1, EPAS1, CCNL2, EMP2, RORA, ITGA3, ARGLU1, ZDHHC3, ETF1, MKNK2, PLEKHA1, CLIP1, SH3BP2, ATP5F1B, RIOK3, RPLP0, CTSK, RBM3, EIF3E, COL7A1, ATG16L2, NFAT5, IARS1, CTSB, KLF8, LAD1, DDX39B, GNB1, ELOVL1, NFIX, SETD5, STX16, EIF5B, APLP2, OGT, ACTN4, H6PD, ESRP1, EIF4G3, VAPA, ADAM15, ARHGEF12, NCCRP1, SLC25A5, CCND1, ZMIZ1, BAP1, MYOF, THRAP3, CALR, ANXA2, SLTM, CAVIN1, EEF2K, KLF13, PDCD4, POF1B, DYNC1LI2, CXCL12, FLG, C3, NCKAP1, ITGA6, SRPRA, PRRC2C, CD164, MDN1, ACAD9, SF3B3, IDE, DNAJB2, FLNB, ALDH2, WAC, FOXN3, USP7, PRPF6, EML4, EIF4EBP2, ANAPC5, FAM120A, PRPF40A, ARRDC3, SPARCL1, ATP2B4, ENO1, SP3, PDZD2, NHSL3, LARP1, ABR, SREBF2, PSMD2, PTPN3, DOCK1, SFPQ, PHGDH, REEP5, PKP3, CASP14, HMGA1, MORF4L2, RALBP1, MATN2, PTPRZ1, RPL37, CYBRD1, RPL28, HSPB1, TRIM25, ARHGEF4, EWSR1, HSPA5, NOTCH2, DNAJB1, SRSF3, MFN2, HSD17B4, WDR26, TGOLN2, TOMM20, DDX42, EPRS1, HTT, NIPAL2, GABRE, BCL6, GPI, NFKBIZ, TNPO2, ARL8B, MCL1, CD47, USP47, MCC, CMTM6, IVNS1ABP, ATF6B, GPC1, BAZ2A, UBA1, PRRC2A, CLK1, EIF4B, SRCAP, TUBB, SH3RF2, ASAP3, DAAM1, SLC39A6, OSBPL8, KDM2A, RPS19, DGCR2, SLC38A1, TPP1, IVL, DLG5, SDC4, SMARCD2, HNRNPA1, IMPDH2, TUG1, ZMYM2, RPS12, KDM3A, CAND1, NUCB1, HNRNPH1, UBQLN1, NXF1, CFH, PRPF8, CHD4, DEGS1, GOLGA4, BAG6, ITGB4, STK24, HGSNAT, FKBP9, RAPGEFL1, EFCAB14, DCT, MAP3K6, TNS4, CTDSP1, KIAA0930, PCGF3, SPINK5, COPA, RPL29, NSD1, WDR82, FRMD6, NDST1, ALS2CL, TAX1BP1, LAMP2, HP1BP3, VPS13D, YAP1, PKM, GM2A, PLPP3, KMT2D, GNB2, NCOR1, MAP3K1, UBAP2L, DAG1, RAB6A, PLEC, SMG5, RALGDS, NAGK, FBXW7, PAFAH1B1, MED13L, CIZ1, LSS, NIPAL1, ITPRID2, CTDSP2, DGKA, ANKRD35, EIF3D, MMP14, SH3PXD2A, SNX1, ARHGAP1, DCTN1, PRKCSH, ZNF385A, HLA-A, RNF213, RANBP2, SPINT1, LAPTM4A, NFE2L1, RPS14, NONO, FLG2, ECPAS, DDB1, DENND4C, SEC16A, DST, RPL4, MYH9, AP2M1, TBC1D9B, TET3, ERBIN, WDR6, USP9X, HIPK1, SEC31A, SMAD5, DHX15, POU2F3, MBNL1, DIAPH1, MARCHF6, ESRP2, CD59, PLXNB2, DMKN, HMGCR, TM9SF2, BCLAF1, EGLN1, WASF2, SFN, CD74, TUBA4A, EEF1A1, SIRAL2, HSPA8, HNRNPC, CLIC1, IDS, NR3C1, SNRNP70, RPL7A, STT3B, MAL2, CTNNBIP1, ZNF655, RSRP1, RPL22, RBBP7, CTNND1, EIF3L, COL17A1, TPM3, SMG1, AHR, BTF3, GUK1, UTRN, TOM1L2, SSR1, RPS24, CAB39, GAN, TIMP2, ULK3, ILF3, MTA2, HIPK3, MYO5A, ETS2, G3BP1, SPRR2E, TANC1, ATP2C1, UQCRC2, SYNE2, AZGP1, ZBTB7B, PTPN11, YME1L1, ATP11B, ATP6V1C2, KCTD20, PTPN13, ARHGAP32, ADAR, ARFGAP2, RBM6, NKTR, VAT1, APH1A, MYCBP2, STAT3, CPA4, ARLN, ZNF185, ATF4, IPO5, GATM, N4BP2L2, GPBP1L1, CRYBG1, XRCC6, TNKS2, KLF10, HLA-DRA, OPTN, ESYT2, NARS1, SURF4, LTB4R, SLK, ANKRD17, JAG1, FAT2, SRSF1, LONRF1, RPL5, PDGFRB, TUFT1, ACOX1, RPN2, SCEL, VPS36, YY1, NFE2L2, NLRP1, ZRANB2, ZKSCAN1, CXADR, GPT2, SYPL1, BRD2, OGDH, RXRA, TACC2, BLMH, SERPINA12, UBXN4, DICER1, MYO1C, PNISR, LRPPRC, SRSF11, RBL2, DSC1, SPAG9, AMOTL1, RBM5, RAB10, PLP2, CD46, SEMA4B, RPS8, FOSL2, IQGAP1, SUN1, GNAI3, EIF3A, SPPL3, CMPK1, GTF3C1, NFIC, EGFR, SYNE1, CD44, RAD23B, TARDBP, UBE2G2, PTMA, WNK1, RPL18, PAM, ARHGEF37, ATP1A1, HUWE1, ROBO1, APPL2, ADGRG1, HECTD1, AHCYL1, CAPRIN1, CDH1, GNAI1, IGFBP3, SEPTIN7, CCNL1, SPTBN2, FNBP4, DHCR24, SERPING1, EVPL, RNF141, PLA2G4E, VCL, WFDC5, PGRMC2, PPL, LIMK2, NDRG1, DGAT2, KLK11, RPL10A, KLK7, PPP2CA, NDFIP2, CYB5R1, ELOVL4, PTBP1, KMT2C, SLC38A2, CRTAP, ASPRV1, ADIPOR1, ATL3, CAP1, HNRNPK, ZNF273, WSB1, NAB1, SERPINB5, SARS1, PCM1, SCP2, DSG1, ABCA5, ATP2A2, KREMEN1, TMEM59, CSNK2A2, ANKRD12, KTN1, IL20RB, A2ML1, GOLGB1, ARPP19, SLC25A3, MINK1

Column: mmc5.xlsx-Table_S4-Unnamed_11
Genes (119): ILF2, TUBA1A, BASP1, PCDHGB1, S100A10, TCF4, C12orf57, PCDHGB2, RPS15A, HBG2, CD63, CCT6A, HSPD1, PCDHGA8, SEPTIN11, CAPNS1, TLE5, PCDHGA6, MTDH, PCDHGA2, TUBA1B, PCDHGA12, PCDHGA5, HBA1, COL5A2, HNRNPL, PCDHGC5, KDELR2, TOP2A, TMSB10, MEST, GAS1, MZT2B, MDK, SOX4, PCDHGC4, SKP1, TAX1BP3, GNG11, RPL27A, PCDHGB6, PCDHGA1, PCDHGA9, JUN, PSMA7, CTSD, PCDHGB3, CTBP1, TMPO, GPX4, IGFBP4, H2AZ2, CALD1, ARF4, HBB, NACA2, FOS, MAP1B, MORF4L1, EGR1, PFDN5, COL12A1, RBFOX2, PCDHGA10, PCDHGC3, PCDHGA3, MDH1, OST4, NBEAL1, ANP32B, VCAN, GABARAP, PTGES3, SRP9, COL5A1, KRT17, COL18A1, USP22, PPDPF, ATOX1, NDUFA1, ATP5MC3, RPL12, RPLP2, RTL8C, FST, PDIA3, COL4A1, COL4A2, RPL36, PCDHGB4, SERPINH1, RNASE1, EID1, LRIG1, PCDHGA11, INS-IGF2, PCDHGA4, UBA52, PTP4A2, PCBP1, IGF2, PTMS, CCND2, IRX2, HBA2, PCDHGB7, IRF2BPL, ATP5PF, HBG1, XPNPEP3, FBN1, COX6B1, PCDHGA7, BEX3, RBX1, HNRNPA0, LUM, MAGED2

Column: mmc5.xlsx-Table_S4-Unnamed_12
Genes (31): PRKAR1A, LAMB1, CCDC80, RAC1, DDX5, PGK1, DSTN, SRRM2, PFN1, QARS1, HNRNPUL1, HSP90B1, SARAF, KCTD12, TGFBI, EIF4H, ADD1, VCP, HNRNPDL, MDH2, TOP2B, YWHAE, COL6A3, OS9, HDLBP, MRFAP1, RAB11A, UBE2D3, PSAP, CANX, ADD3

Column: mmc5.xlsx-Table_S4-Unnamed_13
Genes (62): TPI1, CAV1, AQP3, KLF5, MACROH2A1, SEC61A1, FGFR2, TRIM29, S100A11, ARF3, KRT1, ITGB5, RPL13, GATA3, CAST, BTG1, WDR1, GLTP, TNFRSF19, MSN, PTPRF, GSN, ENSA, KRT5, SEPTIN9, CD9, NUMA1, ANXA1, KRT10, POLR2A, CELF1, CLSTN1, ALDOA, PERP, KIF5B, RAD21, PPP1CB, NECTIN1, DSP, LMNA, SET, SRSF2, TYRP1, SLC2A1, RAB14, LYPD3, KRTDAP, SCARB2, FGFR3, PKP1, SAT1, ITGAV, HNRNPF, DDX17, CLTC, DSC3, RPS16, TMEM45A, CS, LUC7L3, PPP2R1A, GPNMB

Column: mmc5.xlsx-Table_S4-Unnamed_14
Genes (92): NUCKS1, C6orf62, ZFP36L1, DCN, HSP90AA1, FN1, ARF1, TUBB4B, EIF4A2, CCNI, VIM, SNRNP200, SEPTIN2, OAZ1, TTC3, CCT3, CALM1, MTCH1, GSTP1, MYL6, COL6A1, SMARCC1, GNAS, FLNA, NFIB, KHDRBS1, ATP5F1A, TMED2, B2M, APCDD1, GNAI2, CXCL14, RPL37A, RPL11, HNRNPA2B1, EIF4G2, COL6A2, FBLN1, POSTN, CIRBP, PABPC1, KRT15, FTL, ZNF207, RPS11, COL3A1, GAPDH, P4HB, H3-3B, SELENOW, NUCLEOLIN, SDC1, TPT1, EEF2, YWHAB, MMP2, RPL32, HSP90AB1, APP, TM9SF3, PCBP2, RACK1, NACA, FSTL1, RHOA, JUP, TRIM28, RPL23, CSDE1, ACTG1, GJA1, COL1A2, ACTR2, COL1A1, RPL35A, RPS3, NAP1L1, ZFP36L2, TMBIM6, RPL13A, IGFBP5, CNBP, SPARC, PEBP1, CHD3, RPL15, LDHA, CAPZB, SRSF5, RPLP1, XRCC5, HNRNPU

Column: mmc5.xlsx-Table_S4-Unnamed_16
Genes (117): FGB, PCDHGA9, ENAH, NR2F2, TCEAL9, PLAT, NNAT, MRPL20, PSMB7, FST, PDLIM7, BASP1, PNISR, MYH10, COL5A2, MACROH2A2, SPIN1, AFP, MEST, HMGB2, AKIRIN2, MAP4K4, CCT2, PCDHGA8, NSA2, PCDHGA11, SMARCE1, NOP58, STMN1, MEIS2, FGG, PCDHGA7, PCDHGB3, PCDHGA3, PCDHGA5, ROMO1, HMGA2, POLR2A, PMP22, PBX1, ADGRA2, PCDHGC3, PCLAF, RUNX1T1, ZNF428, HBE1, TCF21, PCDHGB2, KPNA2, MAGED2, WNT5A, ELOB, GPC3, CHTF8, DYNC1I2, PCDHGA2, PCDHGA4, SFRP1, SMC4, ZNF503, NDUFB9, TYMS, ARHGDIA, IRF2BPL, PCNA, H2AX, ID3, PSMB1, CRABP1, PPP1R12A, RPS4Y1, MYADM, GPX1, PTN, PCBP1, PCDHGB4, PCDHGA10, RBPJ, C1QBP, PCDHGC4, PCDHGB6, BEX3, LMNB2, FOXF2, PCDHGC5, PCDHGA6, PCDHGA12, PHOX2B, RBFOX2, PPIG, APOE, PCDHGB1, PCDHGB7, VCAN, TCP1, SRSF7, ERH, NASP, FKBP3, PTPA, YIPF5, GASK1B, PCDHGA1, DCTN3, MAP1B, ELAVL1, POLR2F, ZMYND8, FOXP1, TOP2A, RBBP4, PTRHD1, CDH11, GAS1, PXDN, SORBS3, PPP2CA

Column: mmc5.xlsx-Table_S4-Unnamed_17
Genes (73): GNA11, COX8A, RHOC, CYB5R3, NDUFS6, CLDN3, GPX4, TAF10, TGM2, COA3, JUND, JUNB, RPS15A, PITX1, LAMTOR4, PNKD, DAG1, TMEM205, NUCB1, ILK, DCTN2, REPIN1, HBB, POMP, CDKN1C, SNRPB, MZT2A, SPG7, ARID3A, PFDN5, IHH, TOB1, CAV1, EPS8L2, FBXW5, MIF, MT1F, LCN15, HLA-DRB5, GCHFR, CAPN12, ZFP36, TGFB1I1, GSTA1, CCDC152, ESPN, ZBTB7A, LGALS2, FIS1, SELENOW, EIF3C, CLNS1A, PHB2, PNPLA2, LAD1, TTR, RABAC1, EIF3K, COL4A1, ID1, HPN, RARRES2, PLEKHJ1, SLC25A1, PHGR1, FGFR3, TOMM7, CHGB, C12orf57, ANPEP, COXFA4L3, NDUFB11, TRIOBP

Column: mmc5.xlsx-Table_S4-Unnamed_18
Genes (957): HLA-A, TUFM, EIF5, SYNGR2, CPT1A, MYO1C, SDCBP, CD81, ACTB, CMTM6, MGLL, LMAN1, TMED7, MATR3, FLNB, LDHB, CHMP4B, TUBB, EPS8, TMEM248, ABHD2, CCNG1, KRT20, ATP2A2, ABCC3, RPS9, MAT2B, KIAA1671, BCLAF1, HNRNPH1, TFCP2L1, GFPT1, VIL1, LAPTM5, SEPTIN7, ATP5PB, ENTPD5, GNS, RRBP1, TARDBP, SYNPO2, HNRNPC, STAG2, ATP8B1, DYNC1LI2, CNDP2, TRIO, NIBAN2, MYOF, PAK2, MORF4L2, PRKACB, DYNC1H1, GANAB, ASPH, PTMA, AP1G1, YTHDF3, MPRIP, GCC2, UBR5, ANXA2, ATP1A1, ERAP1, LPP, PDXDC1, NCKAP1, CLDN8, EPRS1, RPS12, FRYL, SLC25A3, FNIP2, ADAR, ATP5F1C, IARS2, HIF1A, SLC6A8, PHF3, NR3C2, CA12, GPRC5A, PKP2, CREG1, GNE, TRIM2, RTN4, SLK, BLTP2, MTUS1, CTTN, NDFIP2, PAFAH1B1, MBNL1, PRPF8, GOLIM4, CHP1, PTPN11, EIF3D, CTDSP2, IFNGR1, SYPL1, ITLN1, SMG1, HLA-DPA1, BMPR2, LRP10, RAB7A, PPP1R1B, MVP, KLF3, CHCHD3, SELENBP1, RPS8, KDM3B, UGT2B17, PTP4A1, TPM4, PDS5A, UHMK1, MAPK1, RAD23B, CAPN1, GBP3, MFAP4, EPB41L4B, CGN, C1QC, BAG6, ZKSCAN1, TGOLN2, PDCD4, TMEM181, HNRNPM, COPA, KIF1C, JUP, RBM47, ARCN1, SERPINB1, EFNA1, LRRC59, SRPRA, PLXNB2, SLC25A24, DNAJC10, ITGB1, SELENOF, IL6ST, ACSL3, MYO15B, YBX1, GPD1L, SMCHD1, NAA50, FN1, TBC1D9B, CDV3, HMGCS2, PERP, FGL2, MISP, BLTP1, POF1B, LAMP2, KLF6, GNB1, GPX2, NBR1, RPL22, MXI1, B3GNT7, ATP13A3, EFEMP1, PRDX3, COPG1, SLC44A1, SH3D19, NOTCH2, CAPZA2, MAP4, MYH11, RBL2, ILF3, SYNE2, SCAF11, CTNND1, GOLGA4, B3GNT3, CEACAM5, OGT, TNFRSF21, PDK4, RIOK3, SGK1, PLEKHB2, CXADR, OPA1, CDH1, TRANK1, RAB1A, SLC39A8, KLF13, GOLM1, CA2, ATP2C2, TMEM106B, NUDT21, PTPRK, RPS4X, EFCAB14, KIDINS220, HECTD1, ACSL5, CLDN7, CLINT1, SND1, OCIAD1, LUC7L3, HDGF, NXPE4, MAN2A1, TUG1, NUMA1, PACSIN2, FBLN1, ARFGEF2, GSTK1, CHP2, CEACAM7, EMP1, PUM2, CBX5, GMFB, MTCH1, ARFGEF1, SDF4, ETNK1, SDC4, ZNF664, SMARCA2, RAB6A, GALNT5, ATP10B, XBP1, STT3B, FOSL2, STAB1, SMIM14, TSPAN13, SORBS1, SLCO2B1, AKAP13, PANK3, RPS23, MPEG1, RMND5A, SATB2, CMBL, AKAP11, SLC39A14, TPP1, JCHAIN, RBM25, MED13, BIRC3, ACTA2, MAT2A, NARS1, HIPK1, HSD17B4, SF1, ERGIC3, LGMN, COL6A3, H1-0, NRIP1, SLC38A1, CEACAM1, RETSAT, AQP8, FAR1, RPS6, PRDX6, MYO7B, PARM1, RAB10, EIF3H, CALCOCO2, CTSA, SHROOM3, AKAP9, MYO1E, TMEM106C, VPS13D, STK24, RPS6KA3, ADIPOR2, GNPTAB, HK2, RTN3, PTPRC, SPAG9, CDKN1A, LAMC1, TSC22D3, PARP4, CLCN3, DSP, CYBRD1, USO1, IPO5, PHKB, SREBF2, ITPRID2, TAGLN2, AP2B1, MKNK2, VDR, SCYL2, RPS24, G3BP1, TMPRSS4, BAZ2A, HHLA2, EIF3L, MAGT1, SKIC3, GCNT3, TBL1XR1, EIF4G1, CAPN2, NOP53, ETS2, ITGB4, BTG1, RBM3, ESRP1, HLA-DQA1, SDHA, KTN1, CA1, NEO1, CASP7, CANT1, LAPTM4A, ACVR1B, MUC12, AFF4, IDH1, API5, PDLIM1, LRRFIP1, F2RL1, HLA-DRA, CD164, UAP1, MGAT4A, CTSC, C3, AHCYL2, KRT8, CDC50A, RPL28, MINK1, IGFBP4, SP3, MARF1, NUFIP2, MCL1, TRPM6, LRPPRC, DENND11, SH3BGRL2, WDR26, RPL8, FAM120A, ECE1, ATP1B3, DES, SEC31A, CNNM4, GSR, TMCO1, MXD1, EPB41L2, MATN2, VPS13C, FNDC3A, ERBB3, PCK1, PAPSS2, GHITM, CALR, CMTM4, CYCS, UBB, ESYT2, B4GALNT3, ATP2B4, GALNT1, CLIC1, PLS1, SRSF1, OGA, LRP1, MYH14, SUCLG1, SPEN, MPZL1, LUM, TIMP2, PRKDC, ERBB2, B4GALT1, FAM3D, SF3B2, MSN, PIK3R1, RPS5, GDI2, TMEM45B, JAK1, CA4, MOB1A, PPP1R12B, TNPO1, SORT1, HIGD1A, SSR1, ARPC5, ARL6IP1, IL2RG, SPTLC2, UGDH, RANBP2, DHCR24, EDEM3, CRYBG1, SLC38A2, TPM3, ATP9A, TACC1, NDFIP1, PUM1, ITGA6, HNRNPD, CUX1, RPS13, HUWE1, ERGIC1, UBL3, CAPRIN1, MAN1A1, REEP5, SLC9A2, LENG8, SLC44A2, GUCY2C, TRIP12, TOMM20, HNRNPA3, MS4A12, ADH5, CALM2, ARHGAP35, RPL3, KRT19, SLC35D1, CLCA4, DST, TMEM131, KDM5C, CFTR, CXCL12, DHX15, AK3, SETX, WFDC2, CPD, DLG1, CEACAM6, ANKRD17, SF3B1, DDX3X, PPM1A, G3BP2, EHF, GNG12, EGFR, EFNB2, HSD17B11, RPS14, DNM2, RPL5, ARPP19, BRD2, MICAL2, ADD1, PRKCSH, GOLPH3, CAB39, CLMN, ASAH1, VAV3, CD44, MUC2, ZC3H11A, BCAP31, GNAQ, SCNN1B, HMGCR, CD47, PRRC2C, SLC4A4, TIMP3, EP300, TMBIM1, ATP2C1, LTAP1, RPL27, IL13RA1, SERINC2, SURF4, FUCA1, TAB2, HSPG2, PAPOLA, GPBP1L1, SIAE, ELF3, HSD11B2, SCP2, PAG1, PCM1, C1S, HIPK3, MED13L, MYL12B, ENO1, DLD, UTRN, THBS1, TMT1A, ADH1B, CRIM1, GPR107, CHMP3, THRAP3, AZIN1, AFF1, RPL19, ACOX1, CAT, CTSZ, ENDOD1, KLF4, ADAM10, CMPK1, CPM, SMARCA5, F13A1, DDAH1, AGR2, LIFR, LGALS3BP, UBC, DSG2, PAQR8, ATP8A1, RPL37, FOXO3, SERINC3, TAX1BP1, MYO5B, SERINC1, LARP1, SP1, ACSS2, TMEM123, APH1A, SPTBN1, SEL1L3, ZDHHC5, NFE2L2, PRRC2A, PLEKHA6, NF1, KLF9, WSB1, RAB11FIP1, TMSB4X, UNC13B, ST13, CD59, DNAJC3, NEDD9, HNF4A, TPR, SRRM2, RPL31, LIPA, SPARCL1, SORL1, MYH9, ABR, STAT6, PSEN1, OPTN, CGGBP1, SYNCRIP, CERS6, PRELID3B, SLC35A3, ZBTB38, NET1, CAPZA1, MFSD6, EIF4EBP2, ST6GALNAC6, ST3GAL4, CTSS, YWHAQ, ADAMTS1, DICER1, PFKFB2, DGCR2, EIF3A, FAT1, ACVRL1, COPB2, EIF4B, GPI, TRAK2, FAM168B, DDR1, ARHGAP5, BSG, FHL1, AFDN, SH3GLB1, VAPA, FZD5, MGAT5, GLG1, NFE2L1, HLA-B, LRBA, ARL6IP5, EDIL3, AHCYL1, MUC4, GPA33, CAND1, SDC1, PDE4DIP, YME1L1, DCAF7, ZDHHC3, CHD2, ANXA11, CDC42SE2, MARCHF6, DDOST, HADHA, CNOT1, COPB1, PICALM, ST6GALNAC1, EIF2AK1, EPS8L3, SPCS3, UBQLN1, SRSF11, CHD3, IQGAP1, RPL18, TM9SF2, MFN2, MAPRE1, RPN2, UBE2J1, RPN1, PTTG1IP, SRI, PLOD2, DAB2IP, AHNAK, PPP2R5C, EPAS1, PTBP1, CAP1, WASL, RPL10A, SEC61A1, UQCRC1, MLXIP, PCYOX1, IVNS1ABP, SEPHS2, NDUFA10, YWHAZ, KMT2E, EPHB2, COL14A1, SERP1, FERMT1, SCNN1A, DDX17, ABCD3, SPTAN1, TSC22D1, PIGR, ATP11B, RPS19, CFH, TXNRD1, ATP5F1B, UBR4, VDAC1, TMEM245, TNIP1, ROCK2, FOXN3, VPS4B, NIPBL, CCDC47, OGDH, PFKL, PTPRF, LRATD1, PDLIM5, CAPN5, FLII, WASF2, IPO7, RPLP0, QSOX1, WAC, GOLM2, HLA-E, MYO1D, SCAMP2, TDP2, MBTPS1, UBXN4, TFRC, ETS1, SH3PXD2A, MYO1A, HLA-DRB1, PDE9A, HSPA5, LLGL2, PAM, SSR3, USP53, EML4, VMP1, ACADVL, HNRNPK, BIRC6, NANS, ADAM9, ZNF106, PTBP3, LEPROT, CFL1, ASH1L, FKBP5, ACTR3, UBA1, ADH1C, CPNE3, RPL30, SRCAP, UGP2, EWSR1, TAOK1, CTNNA1, CD177, SLC26A3, MAL2, HDAC1, RNF10, ZFAND5, ATP2B1, SEL1L, SLC44A4, ANKRD12, MGAT4B, ABCA8, PYGB, SLC25A6, CES2, STAT1, NNT, PDCD6IP, MYL12A, CD46, SRSF6, AKAP1, COL17A1, SON, PRKAR2A, ELF1, LSR, EZR, ALDH2, NDUFS1, SYTL2, ALDH18A1, ARHGEF12, GALNT7, DDB1, COL6A2, ST6GAL1, ABL1, HEXB, PRPF40A, CD2AP, IGFBP3, WDR82, NDRG2, TMEM176B, NCOR1, LRRC19, PNRC2, PLEC, SVIL, SEMA5A, IGF2R, PKM, EIF3E, OAT, WNK1, VPS35, VPS13A, ACTN4, GLUL, LGR4, BCAS1, TMED10, FGD4, HOXB13, CD163, PRDX5, APPL2, SFPQ, TGFBR2, MACF1, TLN1, C6orf89, CLIC4, HSPA9, RERE, TXN, ATP6AP2, LYZ, TOP2B, MAOA, LCP1, HINT1, ITPR3, GUCA2A, RAB2A, TMCC3, NXPE1, KMT2C, BTF3, UBE2K, PCSK7, TNFSF10, EEF1A1, CDHR1, NEDD4L, SEPTIN9, GNA13, NHSL3, PDIA4, STAT3, RPL4, RPS20, A2M, CRTAP, SUCLG2, ZNF24, GCG, FUS, TENT5C, ELAPOR1, MIA3, GPNMB, PTEN, LIMA1, RNF213, PJA2, KIAA1217, HEPACAM2, MYO10, XRCC6, C1orf21, DSC2, PGRMC1, ARPC2, UQCRC2, POLR2B, CCT7, PDE3A, ATF4, TSPAN1, SPG11, PADI2, ZG16, ABLIM1, SLC39A7, RPS6KA1, LIPH, ANXA4, CAMK1D, TMEM87B, USP34, RBM39, SMC1A, USP9X, DYRK2, HPGD, SAMHD1, KIF13B, DENND4C, CD151, CEMIP2, AVL9, PRKAA1, ITGAV, TNS1, PALLD, ECPAS, HP1BP3, MKRN1, LAMP1, HERPUD1, ANXA5, SRSF3, USP7, CCN2, HSPA8, TPD52, LITAF, PCGF5, CDC42, SEMA3C, ZZEF1, GSPT1, PLA2G2A, GOLGB1, TNS3

Column: mmc5.xlsx-Table_S4-Unnamed_19
Genes (84): NDUFA1, PA2G4, SOX4, IGFBP7, UBA52, ATOX1, RPL27A, ATP5IF1, COL4A2, SSR4, KHSRP, SERPINH1, MORF4L1, MDK, RBX1, RBP1, MAZ, CBX3, EMILIN1, EEF1B2, ZNF90, NACA2, U2AF1, EID1, FBL, MRFAP1L1, HBG1, HBA1, RTL8C, PCBP2, MMP2, H2AZ2, ATP6V0C, PTMS, IGF2, TRIM28, UQCRH, ATP5PF, CELF1, VPS28, TAX1BP3, PPDPF, HNRNPL, HNRNPA0, RPL12, VAMP2, GNAI2, FAU, FKBP8, MZT2B, PSMA7, COL5A1, XPNPEP3, INS-IGF2, CCT6A, HBG2, KDELR1, MYL9, TCF4, TUBA1B, YWHAH, NBEAL1, RPL36, TMEM258, GABARAP, TUBA1A, IER2, NDUFA13, EGR1, CLTA, COX6B1, GSTP1, ISYNA1, CYBA, HBA2, CCND2, GUK1, OST4, TSPAN6, CTBP1, ANP32B, APOA1, TXNDC17, LRRC75A

Column: mmc5.xlsx-Table_S4-Unnamed_20
Genes (49): HNRNPR, DHX9, SEPTIN2, SERBP1, CHD4, LBR, ACTN1, EIF4G2, HNRNPDL, LAMB1, QARS1, RPS16, SEC62, PPP1CC, FSTL1, NAP1L1, TTC3, XPO1, SRSF5, NUCKS1, DEK, PRKAR1A, TMPO, PGK1, YWHAB, ATP1B1, SEPTIN11, KPNB1, UBE2D3, HNRNPF, IGFBP5, EIF1, AP2M1, SMARCC1, MARCKSL1, ADD3, HMGB1, SH3BGRL, POSTN, HDLBP, KHDRBS1, CTNNB1, MRFAP1, DCN, PDGFRA, KCTD12, VCP, RAD21, NONO

Column: mmc5.xlsx-Table_S4-Unnamed_21
Genes (59): SAT1, TSPAN8, CDHR5, MACROH2A1, TFF3, SLC40A1, STARD7, EPCAM, SPINT2, CAST, PRR15L, ARF3, FABP1, SERPINA1, CD9, NDRG1, CLCA1, CLSTN1, SLC12A2, HLA-C, CLDN4, KLF5, KDELR2, CLTC, TMPRSS2, MUC13, TMEM59, APLP2, CXCL14, AOC1, ATP2A3, LMNA, CAMK2N1, CD74, SLC26A2, RAB14, ITM2B, CSRP1, SELENOP, RNASE1, ADAMDEC1, BTG2, SPINT1, S100A6, GSN, TM9SF3, LTBP4, MEP1A, TPI1, CST3, DAZAP2, GRN, MLEC, FCGRT, CHGA, FXYD3, ST14, CDH17, LGALS4

Column: mmc5.xlsx-Table_S4-Unnamed_22
Genes (126): HNRNPU, CSDE1, CALM3, COL1A2, RHOA, MTDH, COL3A1, CCT3, P4HB, WDR1, PDIA3, CAPZB, CNBP, PEBP1, SLC25A5, CTSD, KIF5B, RPL35A, DSTN, LGALS3, SRP9, PSAP, DDX5, CKB, SCARB2, FLNA, RPL37A, ITM2C, RAB11A, FOS, ALDOA, ILF2, RPL13A, RAC1, CALD1, GAPDH, CS, TMSB10, ATP5MC3, IRF2BP2, JUN, ACTG1, HEPH, H3-3B, YWHAG, ATP5F1A, RPS11, HSP90AB1, YWHAE, VIM, LDHA, NUCLEOLIN, RACK1, MDH2, HNRNPUL1, TLE5, CIRBP, RPL11, HNRNPA2B1, HSP90B1, PPP2R1A, TPM2, TMED2, APP, S100A10, RPL32, ACTR2, TAGLN, ARF4, PTGES3, CD63, B2M, C6orf62, SPARC, COL6A1, USP22, PABPC1, ARF1, PPP1CB, CANX, RPL13, ZFP36L2, XRCC5, GNAS, OAZ1, TMBIM6, COX4I1, CALM1, ZFP36L1, SARAF, CCNI, RPL23, LASP1, NACA, SNRNP200, MYL6, FTL, EIF4H, VCL, HSP90AA1, ZNF207, RPLP2, PFN1, RPS3, CTSB, SKP1, PTP4A2, RPL15, TPM1, EEF2, MYLK, SET, TRAM1, NPTN, HSPD1, COL1A1, MDH1, CAPNS1, ACTG2, PDIA6, RPLP1, EIF4A2, TSPAN3, OS9, TPT1, TUBB4B

Column: mmc5.xlsx-Table_S4-Unnamed_24
Genes (22): BEX3, FIS1, RBP1, MORF4L1, PCBP1, PA2G4, GSTP1, BLVRB, HBE1, MDH1, PSMA7, C1QBP, EEF1B2, NDUFB9, TXNDC17, FST, CCT3, COX8A, COL1A1, NDUFA1, TST, LBR

Column: mmc5.xlsx-Table_S4-Unnamed_25
Genes (22): MST1, HMBS, PRAP1, GLRX5, SNCA, A1BG, TMPO, TMEM205, ALAS2, DMTN, ELOB, SMIM1, VTN, ZNF511, SLC2A1, UCP2, FKBP8, ITIH4, GAMT, TAL1, RPL36, ANGPTL8

Column: mmc5.xlsx-Table_S4-Unnamed_26
Genes (774): F7, DIO1, FETUB, CPD, ACTB, CA2, G6PC1, APOF, SHMT2, STEAP3, ATP13A3, TOMM20, PPP1CB, ACBD5, GPT2, GADD45A, DDAH1, IDH2, GCLC, BHMT, IARS2, PRXL2A, PC, TAT, ADH1C, POLDIP2, TMEM59, AR, RPL3, COBLL1, BGN, SDC2, CGNL1, CALM2, ADH5, MAN2A1, ALDH7A1, C4B, CBS, SEPHS2, MCFD2, LRP1, ERP29, GOT1, HSD11B1, CPB2, ZFAND5, CALD1, RAPH1, GLUL, ATP5F1B, C9, GPD1, PTP4A1, CCNG1, GLYAT, SORBS2, REEP5, ITGB1, ACTG1, IL1RAP, CHI3L1, G3BP1, RETSAT, ALDH6A1, MPDZ, HAO2, NUFIP2, SLC13A5, CRYL1, EIF1, DECR1, OCIAD1, ELOVL5, OSBPL9, ID2, AQP9, GSTO1, ASS1, SLC16A1, MTTP, PCCB, SLC16A2, ABHD2, ENTPD5, TFPI, HECTD1, FAM107B, CD59, LGR4, FNIP2, MLXIPL, SORD, KTN1, SEC14L2, NFE2L2, ELL2, ALAS1, PSAT1, ACSS3, C5, C8B, TOMM70, ZFP36, LEAP2, FERMT2, SLC22A1, ATP2A2, SERPINE1, PTPN11, SCARB2, GBA3, KLF6, CP, LARP4, IDH1, MIA3, EBP, PPP2R1B, ACSM5, SEC61A1, CYP4A22, CALM1, EIF4G2, SLC27A5, ETFDH, RHOB, OTC, ADH4, SLC38A3, CYP4A11, F9, ALDH8A1, SLC27A2, IBTK, HMGCL, GHITM, ALDH1L1, LIPA, ACADM, IGFBP3, VNN1, CFHR2, GNE, FKBP5, HDGF, MBNL2, STAT1, ANO6, KRT8, LAP3, SAR1B, GOLGA4, BPNT2, CNBP, SLC38A2, ATP5F1C, TIMP3, GSTA2, HRG, ELOVL2, HP, RAD23B, GLO1, CDO1, ABCC2, PHGDH, DPYS, SPARC, HADHA, LEPR, SERPINA7, MAT1A, SFXN1, IVD, LIFR, NUCB1, TFR2, HLA-DRA, DDX17, ADH1A, PGRMC1, P4HA1, SLC31A1, AGL, RPL8, ATRN, LAPTM4A, PLS3, DNAJA1, GLUD2, SLC25A13, JAK1, ALDH4A1, ERGIC1, SLC25A25, BHMT2, INHBE, RPN2, TRAM1, CYP2B6, ALDH9A1, ALDH5A1, PYGL, USP9X, ACSM2B, SON, GJB1, SAR1A, FTCD, ACTR2, STOM, PRKAR1A, HAO1, CDH1, SLC10A1, PHYH, SLC40A1, PDXDC1, XRCC5, CPN2, TM9SF2, COL3A1, MACF1, CTNNA1, CRYZ, DGAT2, NADK2, KANK1, SDC4, IGF2R, APMAP, TMSB4X, PRKAB2, RAB7A, CYP4F3, TOB1, CTSO, ARG1, CEMIP2, DCXR, FNDC3A, HNRNPK, ITPRID2, SDC1, TTPA, BKGD, CLINT1, CFHR5, SHMT1, NNT, RPN1, SERINC3, SEC31A, PRPF8, NID1, HNRNPH1, FOS, UPB1, ADGRG6, NRP1, SERPINA11, MTDH, AADAC, PLPP3, SARAF, CD4, RPS4X, GSTA1, HMGB1, APOM, HADHB, ACAA2, STAT3, PCK1, F11, CES1, SEPTIN2, PIK3R1, SLC47A1, IL13RA1, PKLR, UBB, OAF, PROX1, C8A, CNN3, ADI1, SLC25A47, APOL1, CYP39A1, SC5D, ALDH3A2, TMED7, YWHAZ, TDO2, ST13, SSR1, SERPINA4, CYP4V2, CTSZ, EIF4EBP2, HACD3, AK3, FBP1, UBE2D3, IL6ST, ORMDL3, RPL5, MIMS2, DBI, PRG4, CCN1, SUCLG2, ARHGEF12, CLPX, DDX3X, C1orf115, RMND5A, TGOLN2, ATF4, EIF4G1, CES2, SLCO2B1, YWHAB, TMT1B, SLC41A2, NFIA, CYP1A2, CFH, PRDX6, TTC38, AKR1D1, PARK7, HPGD, LPIN2, SERPINF1, ADAR, IYD, AGMO, ECHDC2, ETFA, SRRM2, GSTK1, SRSF5, CCN2, RPL27, ARCN1, ADH1B, THRSP, SLCO1B1, SEC63, MAOA, HADH, GHR, DMGDH, TSKU, PLIN2, PON1, KDELR2, MORF4L2, SCP2, RPS6, ITPR2, MTARC2, RPS6KA3, CTNND1, HSPA9, ARL6IP1, DUSP1, AZIN1, LBP, TMED5, PDE4DIP, DCAF11, CFL2, HDLBP, DST, UQCRC2, APOA5, HLA-E, MAN1A1, DCAF6, CYP3A5, C7, FLNB, ETS2, FAH, STAU1, C1S, CYP2A6, RAB14, ITCH, ENO1, TMEM97, AHNAK, C6, RCAN1, ECI2, MYLK, SNTB1, ACO1, CD46, PON2, CMPK1, GCH1, AK4, B4GALT1, RNF128, SORL1, MAGT1, TPP1, INSIG1, KHK, RND3, PRDX3, DAG1, ASPH, SDS, PCYOX1, ANPEP, HERPUD1, NAMPT, ST6GAL1, ITM2B, REEP6, MBNL3, THBS1, FMO5, UBQLN1, CYP2C8, QKI, HPD, STT3B, ABCB4, HSDL2, HSD17B13, ACAT1, RGN, TRIB1, LDHA, DIAPH1, CALR, VCP, C1RL, PIK3AP1, GPX3, DHTKD1, MSN, PANK3, CERS2, LONP2, PRCP, F5, C1R, PANK1, UAP1, CXCL12, EIF4B, CDV3, MTUS1, PGK1, AKR1C1, RTN4, MYH9, NDUFS1, HAL, FH, SERPING1, PGRMC2, UHMK1, QPRT, CYP1A1, TNFSF10, AHR, SERBP1, EPHX2, GOLIM4, CPT1A, SERP1, CBR1, PAPOLA, IGFBP1, PECR, GGCX, C4BPA, CREG1, IGF1, FASN, AOX1, CCND1, CNDP2, CYP8B1, MGST1, ANXA6, DCN, ETNPPL, DHRS3, BHLHE40, MTSS1, SLC2A2, IQGAP2, ACSS2, HSPA5, HPR, ACACB, RAB2A, PIPOX, EPHX1, F13B, NFE2L1, HSD17B12, SMARCA2, CYB5A, PICALM, CREB3L3, NBR1, GYS2, HNRNPU, PERP, MRFAP1, CYP27A1, HLA-B, OGA, TOR1AIP2, BDH1, GBE1, GLYATL1, GOT2, VDAC1, SLC1A2, MATR3, SETD7, ACAA1, CSDE1, SLC38A4, ASGR1, LAMP2, SURF4, SERPINA5, GDI2, UGT2B7, APP, ALDH1B1, SEC23A, SDHA, UGP2, LY6E, ABCA1, MCL1, PLXNB2, CRP, SULT2A1, KLKB1, APCS, TMED10, ERRFI1, ABCD3, PTEN, PDLIM5, CD164, OSGIN1, MBL2, EIF3L, UGT1A1, CPEB4, HIBADH, PPP1R3B, CDC50A, IFITM3, LRPPRC, ECHS1, MYL12B, HMGCS2, ATP1B1, HNF4A, CTNNB1, FADS1, SLC39A14, CD74, XDH, SLC46A3, CYP2C9, LRG1, RPL15, PBLD, ATP11C, BCHE, SERINC1, CCNI, EIF3A, SLC22A7, ABCC9, RDX, CRHBP, EEF1A1, RRBP1, SF3B1, GNB1, TCIM, SRPRA, NUCKS1, ACSM2A, EIF5, AZGP1, RPS24, MTCH2, PHLDA1, HGD, DSTN, GPAM, MAOB, FURIN, MET, GC, SLC35D1, ACOX2, LTAP1, LECT2, PABPC1, ARLN, SIK1, CYP3A4, HAAO, EHHADH, UGT2B17, AFF4, TMEM123, ITGA1, HNRNPF, TMEM176A, DSP, CD36, GABARAPL1, CYP4F2, GRHPR, AKAP9, TMT1A, SPTBN1, CMTM6, HSPA8, PDK4, ACOX1, FMO3, PGLYRP2, AIG1, ADIPOR2, ALDH1A1, UGT3A1, DUSP6, H1-0, MARCHF6, RDH11, RPL31, HINT1, C2, ALDH2, HNMT, HSD17B4, PROS1, LRRFIP1, PCK2, GLS2, CD81, RIDA, UBXN4, HYAL1, USO1, EI24, CFHR1, ADH6, PGM1, ALCAM, CYP2E1, GANAB, GLUD1, MPC2, AMFR, RPS20, CD302, HJV, BAAT, MASP1, PCSK6, EGR1, CHP1, SH3D19, NDFIP1, ABCA6, SELENOP, PJA2, RPS14, TP53INP1, ABAT, C4BPB, WDR72, RPL4, ERLIN1, DMD, CFI, CLDN1, ATP1A1, CD14, RPS9, CLIC4, EML4, UBC, SEL1L, AFM, INSR, SCARB1, EPB41L4B, ACSL5, POR, NNMT, TUBB, PDIA4, UGT2B15, TM9SF3, SEC62, UGT2B10, DAZAP2, CFHR3, GNS, TMED2, MT2A, MMUT, INHBC, KNG1, EGFR, SERPINA10, SLC6A1, PDIA3, HSD17B6, TMEM176B, SOD1, CMBL, ACSL1, ANG, IFNAR1, RDH16, MYO1B, SLC30A1, WWP1, HLA-C, PDIA6, PTGR1, KLF3, JUN, MCCC2, ABCC3, PTTG1IP, KLF9, HLF, APLP2, HABP2, LAMP1, LPGAT1, FAM8A1, YWHAG, HIGD1A, MTHFD1, TRIP12, EPAS1, ALAD, OS9, LMAN1, FAXDC2, PON3, SLC25A3, AKR1C4, RAB1A, SLC7A2, KCTD3
